Paper: PMC9761089
Gene lists read by software from the paper's tables and supplementary files (Rummagene). Names were converted to human gene symbols, whatever the organism studied; row order is not kept.

Column: CAM4-11-5129-s001.xlsx-Sheet1-Genes
Caption: In total 33 pyroptosis‐related genes were extracted from prior studies (Table **S1**)  Table S1 List of 33 pyroptosis‐related genes  Click here for additional data file
Genes (33): AIM2, CASP1, CASP3, CASP4, CASP5, CASP6, CASP8, CASP9, ELANE, GPX4, GSDMA, GSDMB, GSDMC, GSDMD, GSDME, IL18, IL1B, IL6, NLRC4, NLRP1, NLRP2, NLRP3, NLRP6, NLRP7, NOD1, NOD2, PJVK, PLCG1, PRKACA, PYCARD, SCAF11, TIRAP, TNF

Column: CAM4-11-5129-s004.xlsx-all-Gene
Caption: regulation. 23 In HNSCC, we found that CASP1 is upregulated in tumor tissues (Table **S2**)  Table S2 Expression of pyroptosis‐related genes in normal and HNSCC tissues  Click here for additional data file
Genes (30): AIM2, CASP1, CASP3, CASP5, CASP6, CASP8, CASP9, ELANE, GPX4, GSDMA, GSDMB, GSDMC, GSDMD, GSDME, IL18, IL1B, IL6, NLRC4, NLRP1, NLRP3, NLRP6, NLRP7, NOD1, NOD2, PJVK, PLCG1, PYCARD, SCAF11, TIRAP, TNF
